Source: Rummagene, which extracts columns of genes from supplementary tables. Genes are given as human symbols even where the study used another organism, and not in the table's order.

Genes (5): PDHB, PDHA1, DLD, NFE2L2, GLS
Column: 12884_2023_Article_6215.nxml--Gene
Caption: 19 cuproptosis genes in normal placenta tissues and PE placenta tissues in the database. NFE**2**  Intersection of differential gene and copper death geneNFE2L2PDHA1PDHBDLDGLS

Paper: PMC10777556
